Gene lists read by software from the paper's tables and supplementary files (Rummagene). Names were converted to human gene symbols, whatever the organism studied; row order is not kept.

Genes (21): AGTR1, BMPR1B, EDNRA, TRPC6, SMAD9, SERPINE1, ENG, EDN1, SMAD4, EIF2AK4, NOTCH3, KCNA5, THBS1, ACVRL1, NOS2, SIRT3, KCNK3, BMPR2, TOPBP1, TBX4, CAV1
Column: 12881_2017_440_MOESM1_ESM.xlsx-table-mutations-per-gene-Gene; 12881_2017_Article_440.nxml--Symbol
Caption: For the **2**  The 21 genes having genetic evidence of mutationsACVRL1AGTR1BMPR1BBMPR2CAV1EDN1EDNRAEIF2AK4ENGKCNA5KCNK3NOS2NOTCH3SERPINE1SIRT3SMAD4SMAD9TBX4THBS1TOPBP1TRPC6

Paper: PMC5541665
